Paper: PMC7483430
Gene lists read by software from the paper's tables and supplementary files (Rummagene). Names were converted to human gene symbols, whatever the organism studied; row order is not kept.

Column: mmc4.docx-0-Supplemental_Table_3_Differentially_expressed_genes_between_non-ICU_and_ICU_COVID-19_patients
Caption: Supplemental File 4
Genes (17): BACH2, CEACAM6, CHST13, COL6A3, FOLR3, GDAP1, ID1, NIPAL3, OLFM4, RETN, RNASE3, S100A12, S100A8, TP53I3, UNC13B, WFDC1, YBX1

Column: mmc4.docx-0-Supplemental_Table_3_Differentially_expressed_genes_between_non-ICU_and_ICU_COVID-19_patients_1
Caption: Supplemental File 4
Genes (16): BACH2, CEACAM6, CHST13, COL6A3, FOLR3, GDAP1, NIPAL3, OLFM4, RETN, RNASE3, S100A12, S100A8, TP53I3, UNC13B, WFDC1, YBX1

Column: mmc4.docx-5-Unnamed_0
Caption: Supplemental File 4
Genes (11): ANKDD1B, H2AC20, H2BC3, H3C2, H3C7, H4C1, ID1, NOMO1, PLCL1, SLA, ZNF438

Column: mmc4.docx-5-Unnamed_1
Caption: Supplemental File 4
Genes (10): ANKDD1B, H2AC20, H2BC3, H3C2, H3C7, H4C1, NOMO1, PLCL1, SLA, ZNF438

Column: mmc4.docx-7-Unnamed_0
Caption: Supplemental File 4
Genes (12): ACKR2, ANKDD1B, CD22, ID1, IL1B, IL1RN, ITGB3BP, MAGOHB, NOMO1, P2RY10, PLCL1, TNFAIP3

Column: mmc4.docx-7-Unnamed_1
Caption: Supplemental File 4
Genes (11): ACKR2, ANKDD1B, CD22, IL1B, IL1RN, ITGB3BP, MAGOHB, NOMO1, P2RY10, PLCL1, TNFAIP3
